Paper: PMC1403819
Source: Rummagene, which extracts columns of genes from supplementary tables. Genes are given as human symbols even where the study used another organism, and not in the table's order.

Column: v1.xml-Table_1-Gene
Genes (6): CGB7 GAPDH CGB8 CGB2 CGB5 CGB1
